Source: Rummagene, which extracts columns of genes from supplementary tables. Genes are given as human symbols even where the study used another organism, and not in the table's order.

Genes (19): CCR7, PSMB7, IRF7, IRF1, STAT3, PSMB9, ISG15, PTPRC, CCR4, LOC102723407, CD83, CD4, CCL5, CCR9, CCL19, IRF3, CD274, STAT1, CD8A
Column: pone.0188456.s002.docx-0-Unnamed_0
Caption: Expression of each gene was calculated relative to Elongation factor1αβ (EF1αβ) as0020described [11]. In **S2 Table**  Mean fold change in expression of genes in muscle at the injection site of plasmids measured by qPCR.Transcripts levels were normalized against EF1αβ and the results are presented as fold change relative to the PBS group. Treatment groups and sampling for RNA extraction as described in Fig 3.(DOCX)  Click here for additional data file

Paper: PMC5697855
